Source: Rummagene, which extracts columns of genes from supplementary tables. Genes are given as human symbols even where the study used another organism, and not in the table's order.

Genes (63): ABCA12 ABHD10 ADGRV1 ANKRD63 ANO4 ARHGEF12 ATP6V0A4 AXDND1 BARD1 C10orf105 C3 C6 CACHD1 CCDC89 CEACAM3 CFAP65 CNFN CPSF1 CRAMP1 CRPPA CSNK1G1 DFFB DHX38 DIP2B DNASE1 EGFLAM EMB ENAM FOXP1 GALNT3 GHR HFE ICE1 IGSF3 IQUB IWS1 KCNH3 MEGF8 MON2 MVK MYBBP1A MYO7A NAA10 NACA NEB PCNT PDE11A PNMA8B PTCHD1 PTPN22 PTPRN SHANK1 SI SIRPA SPNS2 SUZ12 TNFRSF11A TSEN2 UBAP2 USH2A VPS13B ZNF229 ZNF99
Column: Table1.XLSX-Supplemental_Table_1-Supplemental_Table_1_Variants_found_by_WES_in_the_proband_that_were_considered_as_potentially_disease-causing
Caption: Click here for additional data file

Paper: PMC8667173
